Paper: PMC8971200
Gene lists read by software from the paper's tables and supplementary files (Rummagene). Names were converted to human gene symbols, whatever the organism studied; row order is not kept.

Column: Table_2.xlsx-Sheet1-Symbol
Caption: Click here for additional data file
Genes (66): CLEC5A, SLC37A4, CD72, TLR3, OSM, BLNK, ZC3HAV1L, ETV5, LHFPL2, TLR7, IL18, SPRED1, HSD11B1, HLA-DOA, PTPRO, PALD1, GPR183, C1QB, SLCO2B1, YWHAH, PEX12, HPGDS, MMP2, FMNL3, TMEM144, DISP1, TGFBR1, NRP1, C2, TNFRSF11A, RUBCNL, CCND1, SLC2A5, C1QA, SNX7, TMEM86A, MTUS1, IL1B, RGS10, ZBTB46, PFKFB3, EBI3, SUSD3, APOE, GAS6, TREM2, PDE4B, RSAD2, ITGA9, PLA2G4A, DOCK4, CD84, GSDME, SESN1, APPL2, ADORA3, FCHO2, ARHGAP12, LGALS3BP, ARHGAP22, SLAMF8, NUDT6, SDC3, CYFIP1, IGF1, DCTN4

Column: Table_1.xlsx-Sheet1-Symbol; Table_1.xlsx-Sheet1-ENSEMBL
Caption: Click here for additional data file
Genes (204): CLEC5A, FCGR2B, IL4I1, TREM2, FAM177B, SNX7, SDC3, KCNQ3, ADORA3, BHLHE41, HTR7, GGTA1, SRGAP2, C1QB, GAL3ST4, PFKFB3, CRYBB1, NUDT6, MACROH2A2, CYFIP1, SEL1L2, CYTL1, SLC37A4, MRO, P2RY14, SLCO2B1, ETV5, BLNK, TSPAN15, TNFRSF11B, OSM, TMEM144, PDCD1LG2, CCL2, CTTNBP2NL, CCL20, DYNLT5, EPHB3, CDCP1, PLTP, ZC3HAV1L, SH3RF3, TMEM86A, MTUS1, SLC2A5, ARMH4, SCD, DCTN4, SCIN, APOC1, IL2RA, LTC4S, CLEC17A, TLR3, ATP8B4, BTG3, FCHO2, GSDME, DEPTOR, F13A1, APPL2, ICA1, ACSM5, HRH1, SLAMF8, CD28, ARHGAP12, CCND1, SUSD3, EBI3, TGFBR1, RSAD2, KBTBD12, PRR15, PALD1, INKA1, ITGB5, RUBCNL, DOCK4, CCL3L3, FCGR1A, GATM, TSPAN33, ADAM28, CH25H, GLDN, SPRED1, CD84, RGS10, TMEM119, ARHGAP20, FOLR2, DSE, IL10, GAS6, MSLN, LYVE1, APOE, SPP1, LGMN, UGT2B17, DISP1, GPR84, PPP1R3G, GPR34, RNASE3, PMFBP1, TBC1D12, TLR10, CCL8, METTL27, TCHH, YWHAH, TNFRSF11A, HAMP, IL18, TMT1B, PCDH12, TBC1D4, ADAM9, C3, ITGA9, LILRA4, CD163L1, CHRNA6, KCNJ5, IGF1, CALCR, MAMDC2, VSIG4, PTGS1, FGF20, PLA2G4A, HSD11B1, CYP19A1, RAB42, PEX12, HPGDS, PPARD, CCR5, ARHGAP18, ABCC4, MMP2, TMIGD3, STEAP3, P2RY6, MSR1, OLFML2B, P2RY12, MRC1, LGALS3BP, TLR7, DAB2, ZBTB46, FFAR4, NRP1, POPDC1, SOCS6, GPR82, CRACDL, SYNDIG1, C2, FN1, HLA-DOA, A2M, ARHGAP22, FCGBP, IL1A, TNFSF18, TMEM163, SHCBP1, ELL2, CD209, CLEC9A, SIGLEC8, WNT5A, PLAU, SELENOP, ADGRG6, FMNL3, PLA2G15, OLR1, ALCAM, LPAR5, SPNS2, CES3, MTHFD1L, GPR183, LHFPL2, IFNLR1, CD72, LINC02798, PTPRO, PDE4B, C1QA, IL1B, GIPC2, C1QC, ST6GAL1, SIGLEC1, TMEM52B, RASGEF1C, SESN1, GPNMB
